Paper: PMC9986671 (part 15 of 57)
Source: Rummagene, which extracts columns of genes from supplementary tables. Genes are given as human symbols even where the study used another organism, and not in the table's order.

Column: 41598_2023_30892_MOESM3_ESM.xlsx-GSE5281-Unnamed_839
Caption: infection (Fig. 1a and Supplementary 1). Pathway Analysis of upregulated genes showed AGE-RAGE and p5**3**  Supplementary Information 3
Genes (18): CYB561 DMAC2L GTF3C1 HSD17B12 IQCB1 ISCU NBPF1 NDUFA11 PRDX5 RBM3 RPL32 SBF2 SLC25A35 STAG1 TDP1 UCHL5 USP31 WDHD1

Column: 41598_2023_30892_MOESM3_ESM.xlsx-GSE5281-Unnamed_840
Caption: infection (Fig. 1a and Supplementary 1). Pathway Analysis of upregulated genes showed AGE-RAGE and p5**3**  Supplementary Information 3
Genes (18): CCDC88C CCNJ GABARAPL1 GTF3C3 IDI1 KDM1A MAML1 OSGEP PNPO PRPF18 PSMG3 RNF19B SLC30A5 SPRED2 SUPT3H USP32 ZBTB40 ZFP91

Column: 41598_2023_30892_MOESM3_ESM.xlsx-GSE5281-Unnamed_841
Caption: infection (Fig. 1a and Supplementary 1). Pathway Analysis of upregulated genes showed AGE-RAGE and p5**3**  Supplementary Information 3
Genes (17): ATAD3A AVL9 COMMD9 CTTN DBI IRS2 KCNAB2 LRP6 NDUFB7 PLCG1 RPL31 SNAPC3 TRMT13 ULK4 USP53 WAC ZWILCH

Column: 41598_2023_30892_MOESM3_ESM.xlsx-GSE5281-Unnamed_842
Caption: infection (Fig. 1a and Supplementary 1). Pathway Analysis of upregulated genes showed AGE-RAGE and p5**3**  Supplementary Information 3
Genes (18): ADIPOR1 ATP5MC1 ATP6V0C BZW2 CC2D1A CDK19 CRELD1 DBT DCAF8 DHX33 DNTTIP2 NDUFB6 OSCAR PATL1 SLC25A28 SPPL2B TMEM9B TXNDC16

Column: 41598_2023_30892_MOESM3_ESM.xlsx-GSE5281-Unnamed_843
Caption: infection (Fig. 1a and Supplementary 1). Pathway Analysis of upregulated genes showed AGE-RAGE and p5**3**  Supplementary Information 3
Genes (18): ABHD12 ARF4 ASPH ELAVL3 ENO1 FZD2 GDI2 MIEN1 NDUFB5 POGK RBM5 RFX1 SLC20A1 STX17 TMX4 UXT ZFP36L2 ZNF706

Column: 41598_2023_30892_MOESM3_ESM.xlsx-GSE5281-Unnamed_844
Caption: infection (Fig. 1a and Supplementary 1). Pathway Analysis of upregulated genes showed AGE-RAGE and p5**3**  Supplementary Information 3
Genes (18): DHX34 DHX57 DOT1L EMG1 FLCN GYG1 JUND KDM6A OLA1 PARD6A PBLD SCAMP1 SMARCD2 TMX3 TOMM20 TPGS1 ZBTB49 ZNF251

Column: 41598_2023_30892_MOESM3_ESM.xlsx-GSE5281-Unnamed_845
Caption: infection (Fig. 1a and Supplementary 1). Pathway Analysis of upregulated genes showed AGE-RAGE and p5**3**  Supplementary Information 3
Genes (16): ATPSCKMT DBP DCAF6 EFTUD2 FZD5 KIAA0753 LARS1 NDUFB3 OGFOD1 PPTC7 RNF34 SERTAD1 SND1 TASP1 TP53INP2 TSLIG1

Column: 41598_2023_30892_MOESM3_ESM.xlsx-GSE5281-Unnamed_846
Caption: infection (Fig. 1a and Supplementary 1). Pathway Analysis of upregulated genes showed AGE-RAGE and p5**3**  Supplementary Information 3
Genes (18): ANKRD44 ATP5F1E ATP5PB CAMK2N1 CDC37L1 CHCHD4 EPM2AIP1 HNRNPUL2 KRABD5 MAK16 NTMT1 PIGT PMAIP1 PNO1 RTTN SCAMP3 SHOC2 WBP4

Column: 41598_2023_30892_MOESM3_ESM.xlsx-GSE5281-Unnamed_847
Caption: infection (Fig. 1a and Supplementary 1). Pathway Analysis of upregulated genes showed AGE-RAGE and p5**3**  Supplementary Information 3
Genes (16): ACAD10 DHX35 JUNB KDM6A LRRC8A NNT PIGN RANBP2 RPRD1B SAFB SERTAD2 TEX2 TMEM147 TMEM192 TMX1 ZBTB43

Column: 41598_2023_30892_MOESM3_ESM.xlsx-GSE5281-Unnamed_848
Caption: infection (Fig. 1a and Supplementary 1). Pathway Analysis of upregulated genes showed AGE-RAGE and p5**3**  Supplementary Information 3
Genes (18): AASDHPPT ATP9B EME2 GNPNAT1 IMP3 IQCH MED1 MOB3B MRPL38 NQO1 PA2G4 PCBP1 PPM1G PRKAR1A RBBP4 RPRD1A RTN3 SCYL1

Column: 41598_2023_30892_MOESM3_ESM.xlsx-GSE5281-Unnamed_849
Caption: infection (Fig. 1a and Supplementary 1). Pathway Analysis of upregulated genes showed AGE-RAGE and p5**3**  Supplementary Information 3
Genes (17): ARSK CDC37L1 CLIP1 CLNS1A DLAT EFCAB7 FAM162A H2AZ1 IQCK MYH10 NDRG3 NSMCE1 PAK4 PRDX6 PUF60 SEC23B WSB1

Column: 41598_2023_30892_MOESM3_ESM.xlsx-GSE5281-Unnamed_850
Caption: infection (Fig. 1a and Supplementary 1). Pathway Analysis of upregulated genes showed AGE-RAGE and p5**3**  Supplementary Information 3
Genes (18): ARAP1 ARHGDIA DHX37 EEA1 GPR137C IMP4 KLHL11 LRRC8A MANBA MARK3 NDUFA7 NHLRC3 PLEKHA5 PSME3 RBBP6 RSL1D1 SYPL1 THRAP3

Column: 41598_2023_30892_MOESM3_ESM.xlsx-GSE5281-Unnamed_851
Caption: infection (Fig. 1a and Supplementary 1). Pathway Analysis of upregulated genes showed AGE-RAGE and p5**3**  Supplementary Information 3
Genes (18): ATP5PB FA2H GCAT HCFC1R1 IARS2 IKBKB KLHDC10 MMAB PIH1D1 PRMT7 RBBP7 RFT1 RFX5 STIM2 TMUB1 TOR1AIP1 TRIP11 TSPAN4

Column: 41598_2023_30892_MOESM3_ESM.xlsx-GSE5281-Unnamed_852
Caption: infection (Fig. 1a and Supplementary 1). Pathway Analysis of upregulated genes showed AGE-RAGE and p5**3**  Supplementary Information 3
Genes (16): CTNNB1 CYLD ERP29 FOXJ3 KLF15 KLHDC3 LACTB2 MIB2 NARS2 PRMT3 RPL22 SURF6 TBPL1 TRMT112 WASF1 ZNF622

Column: 41598_2023_30892_MOESM3_ESM.xlsx-GSE5281-Unnamed_853
Caption: infection (Fig. 1a and Supplementary 1). Pathway Analysis of upregulated genes showed AGE-RAGE and p5**3**  Supplementary Information 3
Genes (16): ANKHD1-EIF4EBP3 ANKRD40 CCNB1 CDIP1 DNLZ DYM KLF16 KLHDC4 LYSMD1 LYSMD3 PALD1 PPP1R3B PPP5C TOMM6 TUBA1C ZNF500

Column: 41598_2023_30892_MOESM3_ESM.xlsx-GSE5281-Unnamed_854
Caption: infection (Fig. 1a and Supplementary 1). Pathway Analysis of upregulated genes showed AGE-RAGE and p5**3**  Supplementary Information 3
Genes (18): ALDOA CGGBP1 CPSF6 CTNS CTSA GLYR1 GPR180 KIF3A MED7 NLE1 NUCKS1 PSPH RPLP2 SLC25A37 SUPV3L1 TERF2IP UGGT2 UPRT

Column: 41598_2023_30892_MOESM3_ESM.xlsx-GSE5281-Unnamed_855
Caption: infection (Fig. 1a and Supplementary 1). Pathway Analysis of upregulated genes showed AGE-RAGE and p5**3**  Supplementary Information 3
Genes (16): CBX5 CDK13 IKBKE LATS2 MEST NOTCH2 PFDN1 PHF12 PPP1CA SARNP SLC20A2 SNRK TMEM147 XRCC5 ZNF277 ZNF616

Column: 41598_2023_30892_MOESM3_ESM.xlsx-GSE5281-Unnamed_856
Caption: infection (Fig. 1a and Supplementary 1). Pathway Analysis of upregulated genes showed AGE-RAGE and p5**3**  Supplementary Information 3
Genes (15): ATP5PD CACFD1 CHCHD7 CUL3 IFT122 NOM1 PFDN2 PNRC2 PRC1 RABEP1 RCC2 RPL24 SLC25A32 TGFB1I1 UPF2

Column: 41598_2023_30892_MOESM3_ESM.xlsx-GSE5281-Unnamed_857
Caption: infection (Fig. 1a and Supplementary 1). Pathway Analysis of upregulated genes showed AGE-RAGE and p5**3**  Supplementary Information 3
Genes (17): ATP5F1B CUL1 CUL4A DPY19L4 HAGH MICAL2 NPL OFD1 OSTC PARPBP PUS1 RNF157 RPL29 SLC25A32 TBCC THRAP3 VIPAS39

Column: 41598_2023_30892_MOESM3_ESM.xlsx-GSE5281-Unnamed_858
Caption: infection (Fig. 1a and Supplementary 1). Pathway Analysis of upregulated genes showed AGE-RAGE and p5**3**  Supplementary Information 3
Genes (16): ALG10B CCNG2 EIF2S2 HAGH ITPR1 LRRC47 MARCKS NCR3LG1 P4HB PAICS PDE8A PFDN4 PHF14 RETSAT TOMM34 VIPAS39

Column: 41598_2023_30892_MOESM3_ESM.xlsx-GSE5281-Unnamed_859
Caption: infection (Fig. 1a and Supplementary 1). Pathway Analysis of upregulated genes showed AGE-RAGE and p5**3**  Supplementary Information 3
Genes (18): ALG13 ANLN AZIN1 DCPS DFFA DHX34 ENSA FKBP1B ITPR2 LUC7L2 MRPL19 P4HB PFDN5 PFKM PSPH TAB3 TMEM41A UBA52

Column: 41598_2023_30892_MOESM3_ESM.xlsx-GSE5281-Unnamed_860
Caption: infection (Fig. 1a and Supplementary 1). Pathway Analysis of upregulated genes showed AGE-RAGE and p5**3**  Supplementary Information 3
Genes (17): ABHD5 ATP5F1E CYCS DCLRE1A INTS12 LIG3 MRPL16 MTREX NR4A2 NSUN5 OXA1L SLC25A36 SRCAP THUMPD3 TJP1 TRMT61B VAC14

Column: 41598_2023_30892_MOESM3_ESM.xlsx-GSE5281-Unnamed_861
Caption: infection (Fig. 1a and Supplementary 1). Pathway Analysis of upregulated genes showed AGE-RAGE and p5**3**  Supplementary Information 3
Genes (18): AHCYL1 ARL6IP1 ATXN7L3B DIAPH1 ERI3 LSM14B MIDN MYNN NSUN2 PTPRS RASAL2 TMEM138 TRIP12 TRPC4AP USP14 VAC14 ZC3H10 ZDHHC6

Column: 41598_2023_30892_MOESM3_ESM.xlsx-GSE5281-Unnamed_862
Caption: infection (Fig. 1a and Supplementary 1). Pathway Analysis of upregulated genes showed AGE-RAGE and p5**3**  Supplementary Information 3
Genes (18): ATF6B CAMK2D CCNC CCNI DDX41 DHX38 GDE1 MPG NCAPG NSUN6 PHF21A PRDX3 PREPL RNF168 RPL7L1 TRIP13 TSGA10 USPL1

Column: 41598_2023_30892_MOESM3_ESM.xlsx-GSE5281-Unnamed_863
Caption: infection (Fig. 1a and Supplementary 1). Pathway Analysis of upregulated genes showed AGE-RAGE and p5**3**  Supplementary Information 3
Genes (18): ATF6B BAG5 CCDC126 FHOD1 GCC2 GNA13 MEA1 MRPL47 MTMR9 NR4A3 PLEKHB2 PRDX5 PRPF6 PWP1 TOMM5 TSPAN3 USP53 ZNF597

Column: 41598_2023_30892_MOESM3_ESM.xlsx-GSE5281-Unnamed_864
Caption: infection (Fig. 1a and Supplementary 1). Pathway Analysis of upregulated genes showed AGE-RAGE and p5**3**  Supplementary Information 3
Genes (18): ATG16L1 CCDC124 CCNH FAM168A GOLGA5 MLST8 MRPL17 MRPL46 NACC1 POGK POLDIP2 PRDX1 RPL10 TBL1XR1 WWC2 ZBED5 ZDHHC7 ZFP36L2

Column: 41598_2023_30892_MOESM3_ESM.xlsx-GSE5281-Unnamed_865
Caption: infection (Fig. 1a and Supplementary 1). Pathway Analysis of upregulated genes showed AGE-RAGE and p5**3**  Supplementary Information 3
Genes (16): AATF CCAR2 CNPPD1 COPS7B DLG4 DNAJC30 ETFDH JUND NUCKS1 PPP2R3C SIRT2 TMEM160 ULK4 XRCC4 ZC3H15 ZFPL1

Column: 41598_2023_30892_MOESM3_ESM.xlsx-GSE5281-Unnamed_866
Caption: infection (Fig. 1a and Supplementary 1). Pathway Analysis of upregulated genes showed AGE-RAGE and p5**3**  Supplementary Information 3
Genes (18): ACBD5 ARL6IP6 COPS7A GCC2 GNA13 IMMP2L JADE2 NFKBID OTULINL PCED1A PRRC2C RPL7L1 TMEM141 TNK2 UTP25 XRCC1 YWHAH ZDHHC4

Column: 41598_2023_30892_MOESM3_ESM.xlsx-GSE5281-Unnamed_867
Caption: infection (Fig. 1a and Supplementary 1). Pathway Analysis of upregulated genes showed AGE-RAGE and p5**3**  Supplementary Information 3
Genes (18): ABT1 ARV1 CAPN7 CEP350 DHX57 FAM120A FAM168B ID2 MATR3 MRPL44 MTMR4 PA2G4 TBCC TMEM165 TOMM20 UTP15 ZCCHC2 ZDHHC7

Column: 41598_2023_30892_MOESM3_ESM.xlsx-GSE5281-Unnamed_868
Caption: infection (Fig. 1a and Supplementary 1). Pathway Analysis of upregulated genes showed AGE-RAGE and p5**3**  Supplementary Information 3
Genes (16): CHCHD2 CHSY1 CYB5D2 DHX15 DNAJC14 GLMN INTS4 MCCC2 MRPL12 NFKBIB OGFOD1 PIGC PRDX6 RBM17 SCN9A TYW1

Column: 41598_2023_30892_MOESM3_ESM.xlsx-GSE5281-Unnamed_869
Caption: infection (Fig. 1a and Supplementary 1). Pathway Analysis of upregulated genes showed AGE-RAGE and p5**3**  Supplementary Information 3
Genes (18): AAAS AZIN1 CCAR2 DHCR24 KDM5A MAPK6 MTURN PAF1 PALM POGZ PPP2R3C PPP5C PSMA5 RBM14 REV3L RPL14 ZCCHC7 ZNF721

Column: 41598_2023_30892_MOESM3_ESM.xlsx-GSE5281-Unnamed_870
Caption: infection (Fig. 1a and Supplementary 1). Pathway Analysis of upregulated genes showed AGE-RAGE and p5**3**  Supplementary Information 3
Genes (18): ABHD15 ANKRD54 BTF3L4 CALM3 CAPN1 CDK10 FER FOXH1 HSDL2 JMJD6 KDM5B MRPL13 MRPL52 PCED1A PDE8A S100PBP ZDHHC3 ZNRD2

Column: 41598_2023_30892_MOESM3_ESM.xlsx-GSE5281-Unnamed_871
Caption: infection (Fig. 1a and Supplementary 1). Pathway Analysis of upregulated genes showed AGE-RAGE and p5**3**  Supplementary Information 3
Genes (18): ARHGEF40 B4GALT3 CDK12 CNOT4 DLG4 DOP1A GABARAP HSDL1 INTS7 NSMCE1 PIGB POC1A QSOX2 RPS6KB1 TOMM34 ZDHHC4 ZFP36L2 ZNF586

Column: 41598_2023_30892_MOESM3_ESM.xlsx-GSE5281-Unnamed_872
Caption: infection (Fig. 1a and Supplementary 1). Pathway Analysis of upregulated genes showed AGE-RAGE and p5**3**  Supplementary Information 3
Genes (18): AARS1 ACBD3 CD2BP2 CDK13 CDK9 DDX56 EMG1 HSPH1 MAPK1 MRPL53 RPS6KB2 RRAGA SBF2 TSC2 USP36 UTP14A UXT ZNF584

Column: 41598_2023_30892_MOESM3_ESM.xlsx-GSE5281-Unnamed_873
Caption: infection (Fig. 1a and Supplementary 1). Pathway Analysis of upregulated genes showed AGE-RAGE and p5**3**  Supplementary Information 3
Genes (16): ALDH3A2 BCKDHB BUB3 CCT2 CDK2AP1 CDK6 CPEB4 FKBP14 MRPL50 PDE12 SUPT4H1 TIMMDC1 USP34 VTI1A ZGPAT ZNF721

Column: 41598_2023_30892_MOESM3_ESM.xlsx-GSE5281-Unnamed_874
Caption: infection (Fig. 1a and Supplementary 1). Pathway Analysis of upregulated genes showed AGE-RAGE and p5**3**  Supplementary Information 3
Genes (17): ATP6V1D B3GALNT2 CCNL1 CETN2 CNOT2 DTWD1 GHITM GUF1 KDM4B PIK3R4 RIOK3 SLC30A1 TMEM135 TMEM33 USP32 UTP18 VMA22

Column: 41598_2023_30892_MOESM3_ESM.xlsx-GSE5281-Unnamed_875
Caption: infection (Fig. 1a and Supplementary 1). Pathway Analysis of upregulated genes showed AGE-RAGE and p5**3**  Supplementary Information 3
Genes (16): ACAD9 ATP5MC2 ATP5PF IMPA1 KDM4C LYN MAFG PIGM SCAF11 TCAIM TECR TMEM138 TMEM91 UBE2V2 VDAC3 ZC3H15

Column: 41598_2023_30892_MOESM3_ESM.xlsx-GSE5281-Unnamed_876
Caption: infection (Fig. 1a and Supplementary 1). Pathway Analysis of upregulated genes showed AGE-RAGE and p5**3**  Supplementary Information 3
Genes (18): ATP5PD CCDC148 CDC50A CTC1 ENTPD6 FAM185A FLOT2 HK2 HSPA9 LMBRD2 MAFF MIA3 PIGG PSMD8 RIOK1 TRMT1 TTLL12 ZFR

Column: 41598_2023_30892_MOESM3_ESM.xlsx-GSE5281-Unnamed_877
Caption: infection (Fig. 1a and Supplementary 1). Pathway Analysis of upregulated genes showed AGE-RAGE and p5**3**  Supplementary Information 3
Genes (15): ACBD6 AKR1A1 AP2A1 CBLL1 EOGT NSMCE2 POLH SLC1A4 SNAPC5 SPIRE2 TTC9C VGF ZC3H10 ZFYVE26 ZMPSTE24

Column: 41598_2023_30892_MOESM3_ESM.xlsx-GSE5281-Unnamed_878
Caption: infection (Fig. 1a and Supplementary 1). Pathway Analysis of upregulated genes showed AGE-RAGE and p5**3**  Supplementary Information 3
Genes (18): ABCA3 APH1A BRCA1 CBX5 COMMD3 DGUOK EIF4G3 ERP44 LSM12 NDRG2 NDUFS6 NSMCE1 POLB RELL1 RNF168 USP28 USP47 ZNF235

Column: 41598_2023_30892_MOESM3_ESM.xlsx-GSE5281-Unnamed_879
Caption: infection (Fig. 1a and Supplementary 1). Pathway Analysis of upregulated genes showed AGE-RAGE and p5**3**  Supplementary Information 3
Genes (18): BBIP1 CBX3 CCDC90B DHX30 DHX40 EIF4G2 JAGN1 LSM11 MRPS2 NDRG1 PCSK4 PIGH PIKFYVE RELL2 RFWD3 SPRED2 SS18L1 TBC1D5

Column: 41598_2023_30892_MOESM3_ESM.xlsx-GSE5281-Unnamed_880
Caption: infection (Fig. 1a and Supplementary 1). Pathway Analysis of upregulated genes showed AGE-RAGE and p5**3**  Supplementary Information 3
Genes (16): ASAH1 ASPSCR1 BABAM1 DBP ERLIN2 NUP50 PPP4R2 RAI14 RTN4 SERINC5 SNX1 THAP4 TRMT6 USP42 WEE1 ZNF230

Column: 41598_2023_30892_MOESM3_ESM.xlsx-GSE5281-Unnamed_881
Caption: infection (Fig. 1a and Supplementary 1). Pathway Analysis of upregulated genes showed AGE-RAGE and p5**3**  Supplementary Information 3
Genes (15): ACADSB ATP6V1A CKAP5 DHX33 DNAJC11 GNPDA1 MRPL24 PSMD5 RLIM RNF10 RPL10 SNAPC1 SUPT3H TBC1D7 THAP6

Column: 41598_2023_30892_MOESM3_ESM.xlsx-GSE5281-Unnamed_882
Caption: infection (Fig. 1a and Supplementary 1). Pathway Analysis of upregulated genes showed AGE-RAGE and p5**3**  Supplementary Information 3
Genes (17): DTX4 KIF2A LAMTOR4 LARS1 LATS1 NAA38 NPHP3 NTMT1 PSMD1 RNPEPL1 RPL11 SNUPN SPTLC2 TBCB TMF1 UBAC2 XPNPEP3

Column: 41598_2023_30892_MOESM3_ESM.xlsx-GSE5281-Unnamed_883
Caption: infection (Fig. 1a and Supplementary 1). Pathway Analysis of upregulated genes showed AGE-RAGE and p5**3**  Supplementary Information 3
Genes (16): ANKRD39 ATP5F1E BAX CRELD1 DCTN5 DUSP16 EIF2S1 HSPA9 KIF1B LAP3 LUC7L3 MRPL21 POLL SRRT TMEM165 TYW5

Column: 41598_2023_30892_MOESM3_ESM.xlsx-GSE5281-Unnamed_884
Caption: infection (Fig. 1a and Supplementary 1). Pathway Analysis of upregulated genes showed AGE-RAGE and p5**3**  Supplementary Information 3
Genes (15): ACBD6 AZIN1 BCL9L DDX27 EFHD2 EIF1 HEATR1 LACC1 LPIN2 NCOA2 PCBP1 PIK3R4 POLDIP3 RPS27L TOPBP1

Column: 41598_2023_30892_MOESM3_ESM.xlsx-GSE5281-Unnamed_885
Caption: infection (Fig. 1a and Supplementary 1). Pathway Analysis of upregulated genes showed AGE-RAGE and p5**3**  Supplementary Information 3
Genes (17): ATP5F1B CAMKK1 CCDC88A CCNDBP1 CSNK2A1 DDX25 ERI2 FAM220A NMRAL1 PRNP RBM7 RPL14 TAPT1 TGFB2 TOB2 WARS1 YEATS4

Column: 41598_2023_30892_MOESM3_ESM.xlsx-GSE5281-Unnamed_886
Caption: infection (Fig. 1a and Supplementary 1). Pathway Analysis of upregulated genes showed AGE-RAGE and p5**3**  Supplementary Information 3
Genes (16): CACFD1 COQ4 CS DCTN4 DHX36 EXOSC5 IQCB1 IRS2 LRRC75A NGDN RPL15 SCYL2 STAG1 STARD3NL STYXL1 TOB1

Column: 41598_2023_30892_MOESM3_ESM.xlsx-GSE5281-Unnamed_887
Caption: infection (Fig. 1a and Supplementary 1). Pathway Analysis of upregulated genes showed AGE-RAGE and p5**3**  Supplementary Information 3
Genes (17): CCDC88C CHP1 DHX33 DIAPH1 DNTTIP2 EPHX2 GPX4 IWS1 KLHL21 MNT MRPL30 MRPL54 PARN PCBP2 POLG RPL18 VMA22

Column: 41598_2023_30892_MOESM3_ESM.xlsx-GSE5281-Unnamed_888
Caption: infection (Fig. 1a and Supplementary 1). Pathway Analysis of upregulated genes showed AGE-RAGE and p5**3**  Supplementary Information 3
Genes (16): CLN8 CREBRF DHX38 DNMT3A DSTN EIF5 LARS1 MEN1 PGRMC2 PSMB7 RBM6 RFX1 RMND5B RPL19 TBCD TSGA10

Column: 41598_2023_30892_MOESM3_ESM.xlsx-GSE5281-Unnamed_889
Caption: infection (Fig. 1a and Supplementary 1). Pathway Analysis of upregulated genes showed AGE-RAGE and p5**3**  Supplementary Information 3
Genes (17): ARF3 CAPRIN1 DNAJC11 ELAC1 FASTKD2 GCLC GGA1 KDM6B KIF22 PCBP1 SAMHD1 SAMM50 SURF6 TIMMDC1 TMEM80 WTAP ZNF561

Column: 41598_2023_30892_MOESM3_ESM.xlsx-GSE5281-Unnamed_890
Caption: infection (Fig. 1a and Supplementary 1). Pathway Analysis of upregulated genes showed AGE-RAGE and p5**3**  Supplementary Information 3
Genes (17): ANKRD49 ARB2A ARF4 ATP5F1D BMP1 BRWD1 CARD8 FAF1 IMMP1L MACROH2A1 NAP1L1 PRKAR1B RECQL5 SYMPK TAF1B TBCB ZFP91

Column: 41598_2023_30892_MOESM3_ESM.xlsx-GSE5281-Unnamed_891
Caption: infection (Fig. 1a and Supplementary 1). Pathway Analysis of upregulated genes showed AGE-RAGE and p5**3**  Supplementary Information 3
Genes (15): AKTIP CRELD1 DHX36 GDI2 HSF2 PRKAR1A PTBP3 RPLP0 SEC31A STIM1 TAB2 TMEM116 TNKS2 TRMT1 USP36

Column: 41598_2023_30892_MOESM3_ESM.xlsx-GSE5281-Unnamed_892
Caption: infection (Fig. 1a and Supplementary 1). Pathway Analysis of upregulated genes showed AGE-RAGE and p5**3**  Supplementary Information 3
Genes (16): CRELD2 H2AX HEXA LSM14B NAA25 NUCLEOLIN PCBP2 PSMB3 PTP4A1 PYCR3 SCAND1 SURF1 TMEM117 TSLIG1 TTC9C UQCRC1

Column: 41598_2023_30892_MOESM3_ESM.xlsx-GSE5281-Unnamed_893
Caption: infection (Fig. 1a and Supplementary 1). Pathway Analysis of upregulated genes showed AGE-RAGE and p5**3**  Supplementary Information 3
Genes (16): CCT8 CD46 EFCAB7 ERI3 GUK1 IDNK LRPPRC MDH1B METTL23 PHF19 POC1B-GALNT4 PPP2R5B PSMB1 USP32 XRCC4 ZNF559

Column: 41598_2023_30892_MOESM3_ESM.xlsx-GSE5281-Unnamed_894
Caption: infection (Fig. 1a and Supplementary 1). Pathway Analysis of upregulated genes showed AGE-RAGE and p5**3**  Supplementary Information 3
Genes (16): CCT7 CLPTM1 DHX38 DOCK3 IRGQ LNP1 MANBA MRPL35 NHP2 PPP2R5C PTP4A2 RBM27 RNF146 SLC2A1 SURF2 UQCRC2

Column: 41598_2023_30892_MOESM3_ESM.xlsx-GSE5281-Unnamed_895
Caption: infection (Fig. 1a and Supplementary 1). Pathway Analysis of upregulated genes showed AGE-RAGE and p5**3**  Supplementary Information 3
Genes (15): ARAP1 ASPH ATP5MC2 CLCN5 COP1 DERL3 EAF1 ELAVL3 EXOSC2 LETM2 LETMD1 N4BP1 NAA40 PHPT1 PRMT1

Column: 41598_2023_30892_MOESM3_ESM.xlsx-GSE5281-Unnamed_896
Caption: infection (Fig. 1a and Supplementary 1). Pathway Analysis of upregulated genes showed AGE-RAGE and p5**3**  Supplementary Information 3
Genes (16): ASB8 CD55 CGGBP1 CHD7 DERL1 EEA1 GLYR1 INTS4 PRMT3 RFWD3 RTN4RL1 SEC31A SENP2 SLC38A12 YBX3 ZNF226

Column: 41598_2023_30892_MOESM3_ESM.xlsx-GSE5281-Unnamed_897
Caption: infection (Fig. 1a and Supplementary 1). Pathway Analysis of upregulated genes showed AGE-RAGE and p5**3**  Supplementary Information 3
Genes (16): ABI1 ANKRD16 CCT5 CFAP36 CHD6 DERL2 EIF4E2 ENOSF1 PACS2 PAF1 RABEPK SENP3 TRMT112 XRCC6 ZNF224 ZNF277

Column: 41598_2023_30892_MOESM3_ESM.xlsx-GSE5281-Unnamed_898
Caption: infection (Fig. 1a and Supplementary 1). Pathway Analysis of upregulated genes showed AGE-RAGE and p5**3**  Supplementary Information 3
Genes (16): ABHD2 ATP2A2 ATP5MC1 CCT4 IBA57 MTMR2 NFKBIZ PEMT RLIM SOS1 STRAP SUPV3L1 TAF7 TUBA1C XRCC4 YKT6

Column: 41598_2023_30892_MOESM3_ESM.xlsx-GSE5281-Unnamed_899
Caption: infection (Fig. 1a and Supplementary 1). Pathway Analysis of upregulated genes showed AGE-RAGE and p5**3**  Supplementary Information 3
Genes (16): ALDOA ANKRD11 ASB7 CAMKK1 EDRF1 HMGB1 INTS9 LAMTOR5 RBL1 RBM3 SOS2 TMEM109 TSNAX XRCC2 ZNF223 ZNF274

Column: 41598_2023_30892_MOESM3_ESM.xlsx-GSE5281-Unnamed_900
Caption: infection (Fig. 1a and Supplementary 1). Pathway Analysis of upregulated genes showed AGE-RAGE and p5**3**  Supplementary Information 3
Genes (16): AFF4 ARVCF CHP1 DTWD1 GLO1 KIAA0825 MTMR3 NAA16 NFAT5 NPM1 POLK THRAP3 TUBA1B UMPS XRCC1 ZNF222

Column: 41598_2023_30892_MOESM3_ESM.xlsx-GSE5281-Unnamed_901
Caption: infection (Fig. 1a and Supplementary 1). Pathway Analysis of upregulated genes showed AGE-RAGE and p5**3**  Supplementary Information 3
Genes (16): ANKRD12 ATP6V0C CTPS1 DBP DRC8 GTF2A2 INTS12 MEAF6 MNT PAF1 PIDD1 RFT1 TMSB10 TRMT10B TSLIG3A YIPF3

Column: 41598_2023_30892_MOESM3_ESM.xlsx-GSE5281-Unnamed_902
Caption: infection (Fig. 1a and Supplementary 1). Pathway Analysis of upregulated genes showed AGE-RAGE and p5**3**  Supplementary Information 3
Genes (16): CHMP7 LATS1 MRPL19 NTMT1 PEMT PET100 PGRMC2 RPA2 RPL26L1 RPLP2 SMARCD2 TARS1 TOMM40 UBE2Q1 USPL1 ZNF561

Column: 41598_2023_30892_MOESM3_ESM.xlsx-GSE5281-Unnamed_903
Caption: infection (Fig. 1a and Supplementary 1). Pathway Analysis of upregulated genes showed AGE-RAGE and p5**3**  Supplementary Information 3
Genes (15): ANKRD46 AP2A1 CALM3 CCDC171 HLF LUC7L3 LUZP1 MDH1 MYNN NCR3LG1 PHETA1 POLH SERTAD1 UBE2G1 YWHAQ

Column: 41598_2023_30892_MOESM3_ESM.xlsx-GSE5281-Unnamed_904
Caption: infection (Fig. 1a and Supplementary 1). Pathway Analysis of upregulated genes showed AGE-RAGE and p5**3**  Supplementary Information 3
Genes (13): ARG2 BCL7B COPS7B H2AX HSF2 INTS7 MAP4K3 MDH2 PCSK7 PDE5A UBE2G2 WBP4 ZNF174

Column: 41598_2023_30892_MOESM3_ESM.xlsx-GSE5281-Unnamed_905
Caption: infection (Fig. 1a and Supplementary 1). Pathway Analysis of upregulated genes showed AGE-RAGE and p5**3**  Supplementary Information 3
Genes (16): ABL1 ATF6B BABAM1 CCT7 CNPPD1 CTPS1 DCAF8 DHX29 LUC7L2 NLE1 OAZ1 RIPK2 RNF41 SEMA3F STAT2 TRIP12

Column: 41598_2023_30892_MOESM3_ESM.xlsx-GSE5281-Unnamed_906
Caption: infection (Fig. 1a and Supplementary 1). Pathway Analysis of upregulated genes showed AGE-RAGE and p5**3**  Supplementary Information 3
Genes (15): ARV1 CMSS1 ELOVL5 ENO1 EXOSC1 GIGYF2 INTS12 NUCLEOLIN PRPF31 RBBP4 RBM33 RGS16 TOB2 URB1 ZNF544

Column: 41598_2023_30892_MOESM3_ESM.xlsx-GSE5281-Unnamed_907
Caption: infection (Fig. 1a and Supplementary 1). Pathway Analysis of upregulated genes showed AGE-RAGE and p5**3**  Supplementary Information 3
Genes (16): AASDHPPT ARHGEF12 ARIH2 ERP29 GATAD2A MAD2L1 MRPL11 PON2 RBBP6 SAFB SIRT5 TOB1 TPGS1 TRIP13 USPL1 WDTC1

Column: 41598_2023_30892_MOESM3_ESM.xlsx-GSE5281-Unnamed_908
Caption: infection (Fig. 1a and Supplementary 1). Pathway Analysis of upregulated genes showed AGE-RAGE and p5**3**  Supplementary Information 3
Genes (16): ANKRD28 ANKRD40 DCAF10 DCAF6 DPAGT1 ELOVL6 FAU FKBP15 GUCD1 HSDL1 KLF16 NR2C1 NRIP3 PAK4 TMCO1 ZNRD2

Column: 41598_2023_30892_MOESM3_ESM.xlsx-GSE5281-Unnamed_909
Caption: infection (Fig. 1a and Supplementary 1). Pathway Analysis of upregulated genes showed AGE-RAGE and p5**3**  Supplementary Information 3
Genes (16): CCDC124 DCLRE1C GRPEL1 LSM1 MRPL47 RPL7 SEC13 SMARCE1 SPEN SUPV3L1 TMEM59 TOMM6 USP19 UTP18 YIPF4 ZNF557

Column: 41598_2023_30892_MOESM3_ESM.xlsx-GSE5281-Unnamed_910
Caption: infection (Fig. 1a and Supplementary 1). Pathway Analysis of upregulated genes showed AGE-RAGE and p5**3**  Supplementary Information 3
Genes (15): CYBRD1 DDX19A DIP2A HDLBP JADE2 KIF11 LYRM2 MRPL48 PJA2 PTCD2 RPA2 SEMA4C U2AF1L4 WARS1 ZNF267

Column: 41598_2023_30892_MOESM3_ESM.xlsx-GSE5281-Unnamed_911
Caption: infection (Fig. 1a and Supplementary 1). Pathway Analysis of upregulated genes showed AGE-RAGE and p5**3**  Supplementary Information 3
Genes (15): ASNS CCNG2 CTC1 DDHD2 ELP1 GLYR1 LMBRD1 MRPL46 NUCKS1 NXF1 PSMC1 RGS2 ROPN1L THRAP3 WTAP

Column: 41598_2023_30892_MOESM3_ESM.xlsx-GSE5281-Unnamed_912
Caption: infection (Fig. 1a and Supplementary 1). Pathway Analysis of upregulated genes showed AGE-RAGE and p5**3**  Supplementary Information 3
Genes (15): ANKRD17 ARID4B BRCA1 CAPN7 CCNG1 CREB1 DDHD1 DHCR24 DNLZ DTNBP1 KIF22 PIH1D1 PSMC2 PTGR2 ZNF264

Column: 41598_2023_30892_MOESM3_ESM.xlsx-GSE5281-Unnamed_913
Caption: infection (Fig. 1a and Supplementary 1). Pathway Analysis of upregulated genes showed AGE-RAGE and p5**3**  Supplementary Information 3
Genes (16): AATF ANKRD11 BANF1 CDC42BPA ESYT1 G2E3 IFT80 LCA5 LSM5 NDUFS7 SIRT2 TERF2IP TMEM141 TYW1 ZNF211 ZNF260

Column: 41598_2023_30892_MOESM3_ESM.xlsx-GSE5281-Unnamed_914
Caption: infection (Fig. 1a and Supplementary 1). Pathway Analysis of upregulated genes showed AGE-RAGE and p5**3**  Supplementary Information 3
Genes (16): ARID2 ARID3A BABAM1 CCNT1 CYP4F12 LUC7L3 MRPL27 NDUFS1 PDE6D PHF21A PNRC2 SPC24 TOMM20 UBA52 UTP25 ZNF780B

Column: 41598_2023_30892_MOESM3_ESM.xlsx-GSE5281-Unnamed_915
Caption: infection (Fig. 1a and Supplementary 1). Pathway Analysis of upregulated genes showed AGE-RAGE and p5**3**  Supplementary Information 3
Genes (16): ARV1 BBIP1 BLVRA BUB3 CHCHD5 CUL4A DCLRE1C DIMT1 HMBOX1 HSPE1 LNP1 LSM4 MTREX MZT2A SRCAP ZBTB24

Column: 41598_2023_30892_MOESM3_ESM.xlsx-GSE5281-Unnamed_916
Caption: infection (Fig. 1a and Supplementary 1). Pathway Analysis of upregulated genes showed AGE-RAGE and p5**3**  Supplementary Information 3
Genes (14): ABCF2 ABL1 DCTN6 FHOD1 LSM3 MAPKAP1 MRPL23 MRPL53 NIN SH3YL1 SLC30A5 STX18 TMEM147 USP14

Column: 41598_2023_30892_MOESM3_ESM.xlsx-GSE5281-Unnamed_917
Caption: infection (Fig. 1a and Supplementary 1). Pathway Analysis of upregulated genes showed AGE-RAGE and p5**3**  Supplementary Information 3
Genes (16): ARIH2 ATXN7L3B CNOT6 DERL2 GLMN KLF5 LAMA5 MRPL24 MRPL50 MUC1 PDE7A PDE8A SLC30A1 UBE2D1 USP25 WBP1L

Column: 41598_2023_30892_MOESM3_ESM.xlsx-GSE5281-Unnamed_918
Caption: infection (Fig. 1a and Supplementary 1). Pathway Analysis of upregulated genes showed AGE-RAGE and p5**3**  Supplementary Information 3
Genes (15): APC ATAD3A CNOT1 DCTN1 KDM4B LSM1 MRPL21 MRPL51 NEDD8 POP7 PPP2R3C RUVBL1 TSC1 VPS26B ZNRD2

Column: 41598_2023_30892_MOESM3_ESM.xlsx-GSE5281-Unnamed_919
Caption: infection (Fig. 1a and Supplementary 1). Pathway Analysis of upregulated genes showed AGE-RAGE and p5**3**  Supplementary Information 3
Genes (15): CDC50A CGRRF1 CNOT3 HNRNPUL1 KIF1B LSM5 MALSU1 MGAT4B MRPL22 NT5DC3 PNKP PPME1 PRDX5 TESK2 ZNF689

Column: 41598_2023_30892_MOESM3_ESM.xlsx-GSE5281-Unnamed_920
Caption: infection (Fig. 1a and Supplementary 1). Pathway Analysis of upregulated genes showed AGE-RAGE and p5**3**  Supplementary Information 3
Genes (15): ARIH1 ATPSCKMT CDK19 EIF5 EXOSC4 F11R HES1 KHSRP LSM3 METAP1 PREPL RRBP1 TADA1 ZNF184 ZNF688

Column: 41598_2023_30892_MOESM3_ESM.xlsx-GSE5281-Unnamed_921
Caption: infection (Fig. 1a and Supplementary 1). Pathway Analysis of upregulated genes showed AGE-RAGE and p5**3**  Supplementary Information 3
Genes (16): ACVR1B CHERP HNRNPUL2 NIFK PDSS1 PPFIA1 PRRC2C RELL2 RNF181 SAMM50 SLC25A44 TBK1 TDP2 TMF1 TP53RK UTP14A

Column: 41598_2023_30892_MOESM3_ESM.xlsx-GSE5281-Unnamed_922
Caption: infection (Fig. 1a and Supplementary 1). Pathway Analysis of upregulated genes showed AGE-RAGE and p5**3**  Supplementary Information 3
Genes (15): ACAA1 AP2M1 CCT2 CDC7 CLN3 CNOT4 IARS1 ISCU NAPEPLD S100PBP SAP130 SCAND1 SRRT UBE2V2 USP22

Column: 41598_2023_30892_MOESM3_ESM.xlsx-GSE5281-Unnamed_923
Caption: infection (Fig. 1a and Supplementary 1). Pathway Analysis of upregulated genes showed AGE-RAGE and p5**3**  Supplementary Information 3
Genes (16): ARF1 ATP6V1A CNOT7 EXOSC3 GEMIN6 HABP4 HTT NF2 PKNOX1 PPP5C PTCD3 SEC13 SLC25A46 SLC30A6 TAF1B ZFC3H1

Column: 41598_2023_30892_MOESM3_ESM.xlsx-GSE5281-Unnamed_924
Caption: infection (Fig. 1a and Supplementary 1). Pathway Analysis of upregulated genes showed AGE-RAGE and p5**3**  Supplementary Information 3
Genes (16): AREL1 ATG3 CCT7 CNOT1 DPF3 DTX4 EIF4G2 GEMIN7 MRPL57 NPLOC4 PDE4DIP PIGU RWDD1 TMEM150A TNKS2 TPRA1

Column: 41598_2023_30892_MOESM3_ESM.xlsx-GSE5281-Unnamed_925
Caption: infection (Fig. 1a and Supplementary 1). Pathway Analysis of upregulated genes showed AGE-RAGE and p5**3**  Supplementary Information 3
Genes (15): DNAJC27 ENDOG GEMIN8 GLUL HSPE1 LMTK2 POGLUT3 PTCD2 RAD18 SFT2D3 STARD3NL STYXL1 TADA3 TEFM VPS33A

Column: 41598_2023_30892_MOESM3_ESM.xlsx-GSE5281-Unnamed_926
Caption: infection (Fig. 1a and Supplementary 1). Pathway Analysis of upregulated genes showed AGE-RAGE and p5**3**  Supplementary Information 3
Genes (16): ACAD9 AGFG1 COA8 KDM4C KLHL12 MRPL54 NAP1L4 PIGT RNF13 SDCBP TADA1 TCF25 TSNAX TSTD2 VPS33B WBP11

Column: 41598_2023_30892_MOESM3_ESM.xlsx-GSE5281-Unnamed_927
Caption: infection (Fig. 1a and Supplementary 1). Pathway Analysis of upregulated genes showed AGE-RAGE and p5**3**  Supplementary Information 3
Genes (15): CFAP263 FMNL3 HNRNPUL1 IARS1 MRPL55 PIGN PTBP1 RPF2 SKP1 SRP54 TAS1R1 TMEM127 UBALD1 WTAP YIPF2
